Paper: PMC7522458
Gene lists read by software from the paper's tables and supplementary files (Rummagene). Names were converted to human gene symbols, whatever the organism studied; row order is not kept.

Column: Beilstein_J_Org_Chem-16-2346-s003.xls-template-Unnamed_9; Beilstein_J_Org_Chem-16-2346-s003.xls-example-Unnamed_3; Beilstein_J_Org_Chem-16-2346-s003.xls-example-Unnamed_9
Caption: matrices and the number of dominances for each plan for each pairwise attribute comparison. **Supporting Information File 3**  Excel template file for carrying out poset pairwise dominance analysis
Genes (10): EXOSC1, CDKN2D, EXOSC9, EXOSC10, TCEAL1, EXOSC8, EXOSC2, TPPP3, MRPL28, EXOSC6
